Source: Rummagene, which extracts columns of genes from supplementary tables. Genes are given as human symbols even where the study used another organism, and not in the table's order.

Genes (5): IL10 IL13 IL18 IL4 IL6
Column: biomolecules-09-00486.nxml--Gene
Caption: were observed (p > 0.05) between the 0.1% succinate-supplemented group and the control group (**Table 5**)  Effects of diet sodium succinate supplementation on the mRNA levels of inflammatory cytokines in the jejunum of pigsIL-25IL-13IL-1βTNF-αIL-4IL-6IL-10IL-8IL-18

Paper: PMC6770553
